Source: Rummagene, which extracts columns of genes from supplementary tables. Genes are given as human symbols even where the study used another organism, and not in the table's order.

Genes (9): CCL2, CCND1, COL1A1, COL3A1, CSF1, HLA-C, HLA-F, TNC, TNFRSF1A
Column: jciinsight-7-159566-s209.xlsx-Fibroblast_1_9-Unnamed_55
Caption: Supplemental table 6

Genes (9): CCL2, COL16A1, COL1A1, COL3A1, COL8A2, CSF1, KLF6, TIMP1, TNFRSF1A
Column: jciinsight-7-159566-s209.xlsx-Fibroblast_1_9-Unnamed_60
Caption: Supplemental table 6

Genes (8): B2M, CTSC, HLA-C, HLA-F, NAPA, PRDX1, TUBA1C, VPS28
Column: jciinsight-7-159566-s209.xlsx-Fibroblast_1_9-Unnamed_65
Caption: Supplemental table 6

Genes (5): CAPN1, CDC26, HSP90AA1, HSP90AB1, HSP90B1
Column: jciinsight-7-159566-s209.xlsx-Fibroblast_1_9-Unnamed_70
Caption: Supplemental table 6

Genes (6): BIRC3, CAPN1, MAP4K4, ROCK1, SPTAN1, TNFRSF1A
Column: jciinsight-7-159566-s209.xlsx-Fibroblast_1_9-Unnamed_80
Caption: Supplemental table 6

Genes (5): HSP90AA1, HSP90AB1, HSP90B1, LDHA, UBE2L6
Column: jciinsight-7-159566-s209.xlsx-Fibroblast_1_9-Unnamed_90
Caption: Supplemental table 6

Genes (5): B2M, CAVIN1, DNM2, HLA-C, HLA-F
Column: jciinsight-7-159566-s209.xlsx-Fibroblast_1_9-Unnamed_95
Caption: Supplemental table 6

Genes (8): B2M, COL1A1, COL3A1, HLA-C, HLA-F, HSPA1A, ROCK1, TNFSF10
Column: jciinsight-7-159566-s209.xlsx-Fibroblast_1_9-Unnamed_100
Caption: Supplemental table 6

Genes (6): APOL1, CCL2, COL1A1, COL3A1, CSF1, PLAAT4
Column: jciinsight-7-159566-s209.xlsx-Fibroblast_1_9-Unnamed_110
Caption: Supplemental table 6

Genes (6): CALM2, COL16A1, COL1A1, COL3A1, COL8A2, LAMB2
Column: jciinsight-7-159566-s209.xlsx-Fibroblast_1_9-Unnamed_115
Caption: Supplemental table 6

Genes (12): CALM2, CCL2, CCND1, COL1A1, COL3A1, GLI3, MYL12B, RHOA, ROCK1, SOD2, TIMP1, TNFRSF1A
Column: jciinsight-7-159566-s209.xlsx-Fibroblast_1_9-Unnamed_120
Caption: Supplemental table 6

Genes (5): HSP90AA1, HSP90AB1, HSP90B1, MAP4K4, TNFRSF1A
Column: jciinsight-7-159566-s209.xlsx-Fibroblast_1_9-Unnamed_135
Caption: Supplemental table 6

Genes (6): HSPD1, LDHA, LDHB, NT5E, PARP14, SOD2
Column: jciinsight-7-159566-s209.xlsx-Fibroblast_1_9-Unnamed_145; jciinsight-7-159566-s209.xlsx-Fibroblast_1_9-Unnamed_150
Caption: Supplemental table 6

Genes (5): A1BG, APOL1, CCL2, ECHS1, TNFRSF1A
Column: jciinsight-7-159566-s209.xlsx-Fibroblast_1_9-Unnamed_165
Caption: Supplemental table 6

Genes (7): CCT7, FKBP5, HSP90AA1, HSP90AB1, HSP90B1, PRDX1, SOD2
Column: jciinsight-7-159566-s209.xlsx-Fibroblast_1_9-Unnamed_180
Caption: Supplemental table 6

Genes (5): HSP90AA1, HSP90AB1, HSP90B1, HSPA1A, TNFRSF1A
Column: jciinsight-7-159566-s209.xlsx-Fibroblast_1_9-Unnamed_190
Caption: Supplemental table 6

Genes (6): CCL2, HSP90AA1, HSP90AB1, HSP90B1, TNFSF10, TNFSF13B
Column: jciinsight-7-159566-s209.xlsx-Fibroblast_1_9-Unnamed_195
Caption: Supplemental table 6

Genes (13): PPP2CA, PSMB10, PSMB4, PSMB8, PSMB9, PSMC3, PSME2, PSMF1, TNFSF10, TNFSF14, YWHAQ, YWHAZ, ZFP36L1
Column: jciinsight-7-159566-s209.xlsx-Fibroblast_6_7-Unnamed_11
Caption: Supplemental table 6

Genes (16): BIRC2, BRCA1, HLA-C, HSPA1A, PSMB10, PSMB4, PSMB8, PSMB9, PSMC3, PSME2, SACS, UBE2E1, UBE2L6, USP18, USP8, USP9X
Column: jciinsight-7-159566-s209.xlsx-Fibroblast_6_7-Unnamed_16
Caption: Supplemental table 6

Genes (6): IFI35, IFI6, ISG15, JAK2, PSMB8, STAT1
Column: jciinsight-7-159566-s209.xlsx-Fibroblast_6_7-Unnamed_21
Caption: Supplemental table 6

Genes (7): PSMB10, PSMB4, PSMB8, PSMB9, PSMC3, PSME2, PSMF1
Column: jciinsight-7-159566-s209.xlsx-Fibroblast_6_7-Unnamed_26
Caption: Supplemental table 6

Genes (8): HSPA1A, PSMB10, PSMB4, PSMB8, PSMB9, PSMC3, PSME2, PSMF1
Column: jciinsight-7-159566-s209.xlsx-Fibroblast_6_7-Unnamed_31
Caption: Supplemental table 6

Genes (6): BRCA1, CDC25B, CHEK2, PRKDC, YWHAQ, YWHAZ
Column: jciinsight-7-159566-s209.xlsx-Fibroblast_6_7-Unnamed_36
Caption: Supplemental table 6

Genes (5): C2, C3, CD46, MASP1, SERPING1
Column: jciinsight-7-159566-s209.xlsx-Fibroblast_6_7-Unnamed_41
Caption: Supplemental table 6

Genes (16): CACNB1, FOXO3, GNA11, GRB2, JAK2, MMP14, MMP19, MPRIP, MYL3, NCOA2, NDUFB2, NDUFB4, PGF, PRKAB2, PRKDC, SNAI1
Column: jciinsight-7-159566-s209.xlsx-Fibroblast_6_7-Unnamed_46
Caption: Supplemental table 6

Genes (10): CDKN1B, FOXO3, GRB2, IL15RA, ITGB5, JAK2, PPP2CA, THEM4, YWHAQ, YWHAZ
Column: jciinsight-7-159566-s209.xlsx-Fibroblast_6_7-Unnamed_51
Caption: Supplemental table 6

Genes (9): ARNT, BIRC2, CCND2, FOXO3, GRB2, JAK2, STAT5B, TNFSF10, TNFSF14
Column: jciinsight-7-159566-s209.xlsx-Fibroblast_6_7-Unnamed_56
Caption: Supplemental table 6

Genes (17): BRCA1, BRD7, CXCL3, ERCC3, FOXO3, GRB2, HLA-C, HSPA1A, IL15RA, JAK2, NCOA2, NDUFB2, NDUFB4, PRKAB2, STAT1, STAT5B, TAF9
Column: jciinsight-7-159566-s209.xlsx-Fibroblast_6_7-Unnamed_61
Caption: Supplemental table 6

Genes (5): GRB2, IL15RA, JAK2, STAT1, STAT5B
Column: jciinsight-7-159566-s209.xlsx-Fibroblast_6_7-Unnamed_66
Caption: Supplemental table 6

Genes (11): CACNB1, CALM2, CCND2, CDC25B, CDKN1B, CHEK2, DMTF1, FOXO3, PPP2CA, STING1, ZFP36L1
Column: jciinsight-7-159566-s209.xlsx-Fibroblast_6_7-Unnamed_71
Caption: Supplemental table 6

Genes (5): CXCL3, GRB2, JAK2, SIGIRR, STAT5B
Column: jciinsight-7-159566-s209.xlsx-Fibroblast_6_7-Unnamed_81
Caption: Supplemental table 6

Genes (5): CDKN1B, FOXO3, GRB2, STAT1, STAT5B
Column: jciinsight-7-159566-s209.xlsx-Fibroblast_6_7-Unnamed_86
Caption: Supplemental table 6

Genes (8): ABCA1, GNA11, GRB2, HELZ2, ITGB5, JAK2, PRKAB2, STAT5B
Column: jciinsight-7-159566-s209.xlsx-Fibroblast_6_7-Unnamed_96
Caption: Supplemental table 6

Genes (7): BIRC2, GLUD1, PPIF, RBCK1, STAT1, TNFSF10, TNIP1
Column: jciinsight-7-159566-s209.xlsx-Fibroblast_6_7-Unnamed_101
Caption: Supplemental table 6

Genes (5): BRCA1, CCND2, CHEK2, PRKDC, TRIM29
Column: jciinsight-7-159566-s209.xlsx-Fibroblast_6_7-Unnamed_111
Caption: Supplemental table 6

Genes (7): FOXO3, HLA-C, JAK2, MMP14, MMP19, PGF, SLC1A4
Column: jciinsight-7-159566-s209.xlsx-Fibroblast_6_7-Unnamed_121
Caption: Supplemental table 6

Genes (6): ACO1, ARNT, ATP6V0E2, JAK2, MMS19, STAT5B
Column: jciinsight-7-159566-s209.xlsx-Fibroblast_6_7-Unnamed_126
Caption: Supplemental table 6

Genes (5): FOXO3, GRB2, JAK2, YWHAQ, YWHAZ
Column: jciinsight-7-159566-s209.xlsx-Fibroblast_6_7-Unnamed_131
Caption: Supplemental table 6

Genes (7): AP2A1, AP3B1, CLU, GRB2, ITGB5, PGF, USP9X
Column: jciinsight-7-159566-s209.xlsx-Fibroblast_6_7-Unnamed_156
Caption: Supplemental table 6

Genes (6): PPP2CA, PRKAB2, SNAI1, WASF1, YWHAQ, YWHAZ
Column: jciinsight-7-159566-s209.xlsx-Fibroblast_6_7-Unnamed_165
Caption: Supplemental table 6

Genes (5): CDKN1B, DCN, GRB2, ITGB5, STAT5B
Column: jciinsight-7-159566-s209.xlsx-Fibroblast_6_7-Unnamed_170
Caption: Supplemental table 6

Genes (7): ARNT, HSPA1A, MMP14, MMP19, NAA10, NOX4, PGF
Column: jciinsight-7-159566-s209.xlsx-Fibroblast_6_7-Unnamed_180
Caption: Supplemental table 6

Genes (13): APEX1, ATG12, ATP5F1B, COXFA4, GADD45B, GLS, NDUFA1, NDUFA12, NFKB2, STAT3, TSPO, UQCRC2, XRCC6
Column: jciinsight-7-159566-s209.xlsx-Tcells-Unnamed_9
Caption: Supplemental table 6

Genes (10): COL1A1, COL1A2, COL3A1, HSPA5, KRAS, NFAT5, NFATC1, NFKB2, PAK2, SH2D1A
Column: jciinsight-7-159566-s209.xlsx-Tcells-Unnamed_14
Caption: Supplemental table 6

Genes (7): ATP5F1B, COXFA4, MT-CO1, NDUFA1, NDUFA12, UQCRC1, UQCRC2
Column: jciinsight-7-159566-s209.xlsx-Tcells-Unnamed_19
Caption: Supplemental table 6

Genes (6): ANXA2, HSPA5, NFKB2, PSMA3, PSMA7, PSMB9
Column: jciinsight-7-159566-s209.xlsx-Tcells-Unnamed_24
Caption: Supplemental table 6

Genes (8): ATP5F1B, COXFA4, HSD17B10, MT-CO1, NDUFA1, NDUFA12, UQCRC1, UQCRC2
Column: jciinsight-7-159566-s209.xlsx-Tcells-Unnamed_29
Caption: Supplemental table 6

Genes (9): BIRC3, HSPA5, HSPE1, PSMA3, PSMA7, PSMB9, SUGT1, UBE2A, UBE2D2
Column: jciinsight-7-159566-s209.xlsx-Tcells-Unnamed_34
Caption: Supplemental table 6

Genes (10): APEX1, FLNA, MYL9, NFAT5, NFATC1, NFKB2, PDE7A, PTPN7, PTPRC, YWHAB
Column: jciinsight-7-159566-s209.xlsx-Tcells-Unnamed_39
Caption: Supplemental table 6

Genes (5): ARPC3, KRAS, NFAT5, NFATC1, NFKB2
Column: jciinsight-7-159566-s209.xlsx-Tcells-Unnamed_44
Caption: Supplemental table 6

Genes (13): ATP5F1B, COXFA4, HLA-DPA1, HSPA5, IL27RA, KRAS, NDUFA12, NFAT5, NFATC1, NFKB2, SRA1, STAT3, UQCRC2
Column: jciinsight-7-159566-s209.xlsx-Tcells-Unnamed_49
Caption: Supplemental table 6

Genes (5): KRAS, NFAT5, NFATC1, NFKB2, PTPRC
Column: jciinsight-7-159566-s209.xlsx-Tcells-Unnamed_59
Caption: Supplemental table 6

Genes (7): EIF3L, HSPA5, KRAS, RPL17, RPL35, RPL35A, RPSA
Column: jciinsight-7-159566-s209.xlsx-Tcells-Unnamed_64
Caption: Supplemental table 6

Genes (6): COL1A1, COL1A2, COL3A1, KRAS, NFKB2, STAT3
Column: jciinsight-7-159566-s209.xlsx-Tcells-Unnamed_74
Caption: Supplemental table 6

Genes (5): CLU, COL1A1, COL1A2, COL3A1, NFKB2
Column: jciinsight-7-159566-s209.xlsx-Tcells-Unnamed_79
Caption: Supplemental table 6

Genes (10): APEX1, IL27RA, KRAS, LTB, MAPKAPK3, NFAT5, NFATC1, NFKB2, PDE7A, STAT3
Column: jciinsight-7-159566-s209.xlsx-Tcells-Unnamed_99
Caption: Supplemental table 6

Genes (5): FLNA, KRAS, NFKB2, STAT3, YWHAB
Column: jciinsight-7-159566-s209.xlsx-Tcells-Unnamed_104
Caption: Supplemental table 6

Genes (7): ATP5F1B, CLTB, GLS, HSPA5, PSMA3, PSMA7, PSMB9
Column: jciinsight-7-159566-s209.xlsx-Tcells-Unnamed_129
Caption: Supplemental table 6

Genes (5): ARPC3, KRAS, PAK2, STK4, YWHAB
Column: jciinsight-7-159566-s209.xlsx-Tcells-Unnamed_134
Caption: Supplemental table 6

Genes (5): LTB, PSMA3, PSMA7, PSMB9, YWHAB
Column: jciinsight-7-159566-s209.xlsx-Tcells-Unnamed_139
Caption: Supplemental table 6

Genes (5): COL1A1, COL1A2, COL3A1, NFKB2, STAT3
Column: jciinsight-7-159566-s209.xlsx-Tcells-Unnamed_154
Caption: Supplemental table 6

Genes (6): GADD45B, KRAS, MAPKAPK3, NFAT5, NFATC1, NFKB2
Column: jciinsight-7-159566-s209.xlsx-Tcells-Unnamed_159
Caption: Supplemental table 6

Genes (6): COL1A1, COL1A2, COL3A1, KRAS, LTB, NFKB2
Column: jciinsight-7-159566-s209.xlsx-Tcells-Unnamed_194
Caption: Supplemental table 6

Genes (7): BIRC3, GLS, HLA-DPA1, IRF7, NFAT5, NFATC1, NFKB2
Column: jciinsight-7-159566-s209.xlsx-Tcells-Unnamed_204
Caption: Supplemental table 6

Genes (8): ATP5F1B, COXFA4, KRAS, MYL9, NDUFA12, NFKB2, SRA1, UQCRC2
Column: jciinsight-7-159566-s209.xlsx-Tcells-Unnamed_224
Caption: Supplemental table 6

Genes (5): COL1A1, COL1A2, COL3A1, MYL9, NFKB2
Column: jciinsight-7-159566-s209.xlsx-Tcells-Unnamed_239
Caption: Supplemental table 6

Genes (7): COL1A1, COL1A2, COL3A1, KRAS, MYL9, NFKB2, STAT3
Column: jciinsight-7-159566-s209.xlsx-Tcells-Unnamed_249
Caption: Supplemental table 6

Genes (5): BST2, IRF7, NFKB2, RPSA, STAT3
Column: jciinsight-7-159566-s209.xlsx-Tcells-Unnamed_254
Caption: Supplemental table 6

Genes (13): BACH1, CAT, DNAJB11, DNAJB6, DNAJC8, ERP29, FOS, GSTO1, JUNB, PRDX1, RALA, TXN, TXNRD1
Column: jciinsight-7-159566-s209.xlsx-DC-Unnamed_10
Caption: Supplemental table 6

Genes (12): FLT1, FOS, GNA13, GNAI3, GNG11, ICAM1, MMP9, MYL9, PTGS2, RALA, RELA, RHOG
Column: jciinsight-7-159566-s209.xlsx-DC-Unnamed_15
Caption: Supplemental table 6

Genes (10): ATP6V1C1, ATP6V1G1, CTSB, CTSL, DYNC1H1, M6PR, PRDX1, RAB7B, TUBA1C, VPS28
Column: jciinsight-7-159566-s209.xlsx-DC-Unnamed_20
Caption: Supplemental table 6

Genes (10): CD274, FOS, ICAM1, IL6, MMP9, PLAU, PTGS2, RALA, REL, RELA
Column: jciinsight-7-159566-s209.xlsx-DC-Unnamed_25
Caption: Supplemental table 6

Genes (12): ATP2B1, EEF2, FOS, GNA13, GNAI3, GNG11, IL6, MYL9, PTGS2, RALA, REL, RELA
Column: jciinsight-7-159566-s209.xlsx-DC-Unnamed_30
Caption: Supplemental table 6

Genes (5): FOS, IL6, NFKBIZ, REL, RELA
Column: jciinsight-7-159566-s209.xlsx-DC-Unnamed_35
Caption: Supplemental table 6

Genes (9): EGR1, FOS, GNA13, GNAI3, GNG11, LYN, MYL9, RALA, RHOG
Column: jciinsight-7-159566-s209.xlsx-DC-Unnamed_40
Caption: Supplemental table 6

Genes (8): ARPC5, FPR3, GNA13, GNAI3, GNG11, RALA, REL, RELA
Column: jciinsight-7-159566-s209.xlsx-DC-Unnamed_45
Caption: Supplemental table 6

Genes (7): FOS, GNA13, GNAI3, GNG11, MYD88, REL, RELA
Column: jciinsight-7-159566-s209.xlsx-DC-Unnamed_50
Caption: Supplemental table 6

Genes (11): ARPC5, CDC42EP2, CFL1, FOS, GNA13, GNAI3, GNG11, MYL9, REL, RELA, RHOG
Column: jciinsight-7-159566-s209.xlsx-DC-Unnamed_55
Caption: Supplemental table 6

Genes (6): CASP1, ICAM1, IL6, MYD88, REL, RELA
Column: jciinsight-7-159566-s209.xlsx-DC-Unnamed_65
Caption: Supplemental table 6

Genes (6): FOS, IL6, PTPN1, RALA, REL, RELA
Column: jciinsight-7-159566-s209.xlsx-DC-Unnamed_70
Caption: Supplemental table 6

Genes (5): BIRC3, CYCS, FOS, REL, RELA
Column: jciinsight-7-159566-s209.xlsx-DC-Unnamed_75; jciinsight-7-159566-s209.xlsx-DC-Unnamed_80
Caption: Supplemental table 6

Genes (7): ABL2, CSF2RA, FLT1, IL6, LYN, REL, RELA
Column: jciinsight-7-159566-s209.xlsx-DC-Unnamed_85
Caption: Supplemental table 6

Genes (7): ABL2, ARPC5, CDC42EP2, CFL1, GNA13, MYL9, PFN1
Column: jciinsight-7-159566-s209.xlsx-DC-Unnamed_90
Caption: Supplemental table 6

Genes (6): ATF6, DNAJB11, DNAJB6, DNAJC8, OS9, PPP1R15A
Column: jciinsight-7-159566-s209.xlsx-DC-Unnamed_95
Caption: Supplemental table 6

Genes (8): C1QA, C1QB, FOS, IL6, MYD88, RALA, REL, RELA
Column: jciinsight-7-159566-s209.xlsx-DC-Unnamed_105
Caption: Supplemental table 6

Genes (10): ATG3, GABARAP, GADD45B, GLS, LDHA, MT-ND5, NAMPT, REL, RELA, TUBA1C
Column: jciinsight-7-159566-s209.xlsx-DC-Unnamed_110
Caption: Supplemental table 6

Genes (12): DUSP1, DUSP10, DUSP2, GNA13, GNAI3, GNG11, MYL9, PPP1R10, PTGS2, PTPN1, REL, RELA
Column: jciinsight-7-159566-s209.xlsx-DC-Unnamed_120
Caption: Supplemental table 6

Genes (12): CFL1, DDX5, FOS, GNA13, GNAI3, GNG11, MMP9, MT-ND5, MYL9, RALA, REL, RELA
Column: jciinsight-7-159566-s209.xlsx-DC-Unnamed_125
Caption: Supplemental table 6

Genes (5): FOS, ICAM1, PTGS2, REL, RELA
Column: jciinsight-7-159566-s209.xlsx-DC-Unnamed_130
Caption: Supplemental table 6

Genes (8): FLT1, ICAM1, IL6, KLF6, MMP9, MYL9, REL, RELA
Column: jciinsight-7-159566-s209.xlsx-DC-Unnamed_135
Caption: Supplemental table 6

Genes (8): CFL1, FOS, MMP9, MYL9, PTGS2, REL, RELA, RHOG
Column: jciinsight-7-159566-s209.xlsx-DC-Unnamed_140
Caption: Supplemental table 6

Genes (5): FCGR2A, FOS, IL6, REL, RELA
Column: jciinsight-7-159566-s209.xlsx-DC-Unnamed_145
Caption: Supplemental table 6

Genes (8): CASP1, CTSL, FOS, IL6, PTGS2, REL, RELA, RPS9
Column: jciinsight-7-159566-s209.xlsx-DC-Unnamed_150
Caption: Supplemental table 6

Genes (7): FOS, GNA13, GNAI3, GNG11, MMP9, REL, RELA
Column: jciinsight-7-159566-s209.xlsx-DC-Unnamed_155
Caption: Supplemental table 6

Genes (7): C1QA, C1QB, CASP1, IL6, MYD88, REL, RELA
Column: jciinsight-7-159566-s209.xlsx-DC-Unnamed_160
Caption: Supplemental table 6

Genes (6): FOS, NFKBIZ, PTGS2, RALA, REL, RELA
Column: jciinsight-7-159566-s209.xlsx-DC-Unnamed_170
Caption: Supplemental table 6

Genes (10): EGR1, FOS, GNA13, IL6, JARID2, MMP9, PLAU, RALA, REL, RELA
Column: jciinsight-7-159566-s209.xlsx-DC-Unnamed_180
Caption: Supplemental table 6

Genes (7): FOS, ICAM1, IL6, RALA, REL, RELA, RHOG
Column: jciinsight-7-159566-s209.xlsx-DC-Unnamed_185
Caption: Supplemental table 6

Genes (6): CASP1, CYCS, FOS, MYD88, REL, RELA
Column: jciinsight-7-159566-s209.xlsx-DC-Unnamed_200
Caption: Supplemental table 6

Genes (7): CCL22, FOS, IL6, MMP9, PTGS2, RALA, RELA
Column: jciinsight-7-159566-s209.xlsx-DC-Unnamed_205
Caption: Supplemental table 6

Genes (7): CAT, FOS, PPP1R10, REL, RELA, RHOG, SPI1
Column: jciinsight-7-159566-s209.xlsx-DC-Unnamed_215
Caption: Supplemental table 6

Genes (5): BIRC3, CYCS, REL, RELA, TIPARP
Column: jciinsight-7-159566-s209.xlsx-DC-Unnamed_220
Caption: Supplemental table 6

Genes (7): EGR1, FOS, GNAI3, GNG11, RALA, REL, RELA
Column: jciinsight-7-159566-s209.xlsx-DC-Unnamed_225
Caption: Supplemental table 6

Genes (7): EGR1, FOS, IL6, MMP9, RALA, REL, RELA
Column: jciinsight-7-159566-s209.xlsx-DC-Unnamed_230
Caption: Supplemental table 6

Genes (10): HSPA1A, HSPA2, HSPA9, NFKB2, PSMA5, PSMB5, PSMB9, PSMD8, PSME2, REL
Column: jciinsight-7-159566-s209.xlsx-Macrophages-Unnamed_9
Caption: Supplemental table 6

Genes (13): HSPA1A, HSPA2, HSPA9, HSPE1, HSPH1, PSMA5, PSMB5, PSMB9, PSMD8, PSME2, UBE2B, UBE2H, USP3
Column: jciinsight-7-159566-s209.xlsx-Macrophages-Unnamed_14
Caption: Supplemental table 6

Genes (10): FCGR2A, HCST, HSPA1A, HSPA2, HSPA9, NFKB2, RALA, REL, TNFSF10, WAS
Column: jciinsight-7-159566-s209.xlsx-Macrophages-Unnamed_19
Caption: Supplemental table 6

Genes (9): AGO2, AGO3, PSMA5, PSMB5, PSMB9, PSMD8, PSME2, TNFSF10, YWHAZ
Column: jciinsight-7-159566-s209.xlsx-Macrophages-Unnamed_24
Caption: Supplemental table 6

Genes (8): FCGR1A, HSPA1A, HSPA2, HSPA9, NFKB2, NPM1, REL, STAT3
Column: jciinsight-7-159566-s209.xlsx-Macrophages-Unnamed_29
Caption: Supplemental table 6

Genes (17): CCL13, CCNH, FCGR1A, GJA1, GTF2A2, GTF2B, HLA-DRA, HSPA1A, HSPA2, HSPA9, NDUFA7, NDUFB4, NFKB2, POLR2B, RALA, SMARCB1, STAT3
Column: jciinsight-7-159566-s209.xlsx-Macrophages-Unnamed_34
Caption: Supplemental table 6

Genes (7): CIITA, HLA-DRA, NFKB2, RALA, REL, SOCS3, STAT3
Column: jciinsight-7-159566-s209.xlsx-Macrophages-Unnamed_39
Caption: Supplemental table 6

Genes (5): PSMA5, PSMB5, PSMB9, PSMD8, PSME2
Column: jciinsight-7-159566-s209.xlsx-Macrophages-Unnamed_44
Caption: Supplemental table 6

Genes (6): ATF6, EIF2A, HSPA1A, HSPA2, HSPA9, HSPH1
Column: jciinsight-7-159566-s209.xlsx-Macrophages-Unnamed_49
Caption: Supplemental table 6

Genes (8): CCNH, GNG2, GTF2A2, GTF2B, NCOA4, NFKB2, POLR2B, REL
Column: jciinsight-7-159566-s209.xlsx-Macrophages-Unnamed_54
Caption: Supplemental table 6

Genes (6): FCGR1A, FCGR2A, NCF1, PLD3, RAB11A, WAS
Column: jciinsight-7-159566-s209.xlsx-Macrophages-Unnamed_59
Caption: Supplemental table 6

Genes (10): GNG2, HSPA1A, HSPA2, HSPA9, POLR2B, PSMA5, PSMB5, PSMB9, PSMD8, PSME2
Column: jciinsight-7-159566-s209.xlsx-Macrophages-Unnamed_69
Caption: Supplemental table 6

Genes (6): CCN1, CSNK2A1, RALA, SOCS3, STAT3, YWHAZ
Column: jciinsight-7-159566-s209.xlsx-Macrophages-Unnamed_79
Caption: Supplemental table 6

Genes (5): FCGR2A, NFKB2, REL, SOCS3, STAT3
Column: jciinsight-7-159566-s209.xlsx-Macrophages-Unnamed_84
Caption: Supplemental table 6

Genes (8): ARRB2, GNG2, IQGAP1, NCF1, PLD3, RALA, RHOF, RHOG
Column: jciinsight-7-159566-s209.xlsx-Macrophages-Unnamed_94
Caption: Supplemental table 6

Genes (5): NFKB2, RALA, REL, SOCS3, STAT3
Column: jciinsight-7-159566-s209.xlsx-Macrophages-Unnamed_99
Caption: Supplemental table 6

Genes (9): GNG2, IQGAP1, NCF1, NFKB2, REL, RHOF, RHOG, STMN1, WAS
Column: jciinsight-7-159566-s209.xlsx-Macrophages-Unnamed_104
Caption: Supplemental table 6

Genes (7): GNG2, NFKB2, PLD3, REL, RGS2, RHOF, RHOG
Column: jciinsight-7-159566-s209.xlsx-Macrophages-Unnamed_114
Caption: Supplemental table 6

Genes (6): CSNK2A1, NFKB2, RALA, REL, SOCS3, STAT3
Column: jciinsight-7-159566-s209.xlsx-Macrophages-Unnamed_119
Caption: Supplemental table 6

Genes (6): GNG2, NCF1, NFKB2, RALA, REL, WAS
Column: jciinsight-7-159566-s209.xlsx-Macrophages-Unnamed_124
Caption: Supplemental table 6

Genes (8): CBR1, GCLC, GSTP1, PMF1, RALA, SCARB1, SOD3, TXN
Column: jciinsight-7-159566-s209.xlsx-Macrophages-Unnamed_134
Caption: Supplemental table 6

Genes (9): GABARAP, LDHB, NDUFA7, NDUFB4, NFKB2, NR1H2, REL, SOD3, STAT3
Column: jciinsight-7-159566-s209.xlsx-Macrophages-Unnamed_139
Caption: Supplemental table 6

Genes (7): NCF1, NFKB2, PPP1CA, REL, RHOF, RHOG, SIRPA
Column: jciinsight-7-159566-s209.xlsx-Macrophages-Unnamed_144
Caption: Supplemental table 6

Genes (7): CCNH, CSNK2A1, NFKB2, PRMT2, REL, SMARCB1, SORBS3
Column: jciinsight-7-159566-s209.xlsx-Macrophages-Unnamed_154
Caption: Supplemental table 6

Genes (7): HSPA1A, HSPA2, HSPA9, LDHB, NCF1, RALA, STAT3
Column: jciinsight-7-159566-s209.xlsx-Macrophages-Unnamed_164
Caption: Supplemental table 6

Genes (6): NFKB2, RALA, REL, RHOF, RHOG, TNFSF10
Column: jciinsight-7-159566-s209.xlsx-Macrophages-Unnamed_174
Caption: Supplemental table 6

Genes (6): AGO2, AGO3, EIF2A, PAIP2, RALA, RPS5
Column: jciinsight-7-159566-s209.xlsx-Macrophages-Unnamed_194
Caption: Supplemental table 6

Genes (29): AP5Z1, CISD1, DARS1, DTX3L, EEIG2, IFI44L, IFI6, IFITM1, IFITM3, INTS8, ISG15, KMT2D, LAP3, NPR3, OAS1, OAS3, PARP12, PARP14, PRRC2C, PTPRG, RNF19A, SERPING1, SPIDR, SSH1, STAT1, TAP2, TIPIN, TRIM69, XAF1
Column: jciinsight-7-159566-s210.xlsx-Cluster_Gene-MRSS_correlations-Table_S7_Correlations_between_genes_in_fibroblast_and_myeloid_clusters_in_JAK_STAT_pathways_with_the_MRSS
Caption: Supplemental table 7

Genes (34): ABCC3, APOL3, BRD3OS, CBX5, CTSS, DSN1, ELK3, ETHE1, HAPLN3, HPGD, HSD11B1, IFI35, IL15RA, IL32, JAK2, LAP3, LRRCC1, MCM5, PARP14, PDPN, PLPP5, PPA1, PTGER3, SCLT1, SIRT5, SLAMF8, SLC39A8, STING1, TLCD1, TMEM37, TMX2, TNFSF10, TYMP, UBD
Column: jciinsight-7-159566-s210.xlsx-Cluster_Gene-MRSS_correlations-Unnamed_4
Caption: Supplemental table 7

Genes (17): CCL5, CD82, COL4A4, CTSB, CYP19A1, DPY19L3, ETV7, HYOU1, MARCKSL1, MT1G, PARP10, PEX3, STAT1, STOM, TBX5, TMEM209, VIRMA
Column: jciinsight-7-159566-s210.xlsx-Cluster_Gene-MRSS_correlations-Unnamed_8
Caption: Supplemental table 7

Genes (21): ARID5A, CD274, DSC3, DUSP12, FCGR1A, GEMIN2, IFIT3, IL17RC, KARS1, LAP3, LY75, PSMB5, PSMD8, SAMD9, SELENOW, SLC25A30, STAT3, TBC1D23, TMEM245, VPS26C, ZNF254
Column: jciinsight-7-159566-s210.xlsx-Cluster_Gene-MRSS_correlations-Unnamed_12
Caption: Supplemental table 7

Genes (15): ADAR, ASXL2, ATP11C, ATP6V1C1, DCUN1D5, DKC1, FAM177A1, HTRA2, JTB, LAMTOR3, MAGT1, OAZ1, PIGK, RAPH1, STAT3
Column: jciinsight-7-159566-s210.xlsx-Cluster_Gene-MRSS_correlations-Unnamed_16
Caption: Supplemental table 7

Genes (17): BRK1, CDC42EP2, CHST7, ESYT2, G2E3, GLA, GPR137B, KYNU, LAP3, LITAF, LONP1, NAMPT, POLR3K, STAT1, TTYH3, UBXN1, WSB2
Column: jciinsight-7-159566-s210.xlsx-Cluster_Gene-MRSS_correlations-Unnamed_20
Caption: Supplemental table 7

Paper: PMC9536259 (part 4 of 4)
